Paper: PMC9249243
Source: Rummagene, which extracts columns of genes from supplementary tables. Genes are given as human symbols even where the study used another organism, and not in the table's order.

Column: pone.0270877.pdf-16-Items
Genes (7): KRT1, KRT10, KRT3, KRT4, KRT5, KRT7, KRT9
